Gene lists read by software from the paper's tables and supplementary files (Rummagene). Names were converted to human gene symbols, whatever the organism studied; row order is not kept.

Genes (6): ZEB2, TWIST2, TWIST1, ZEB1, VIM, SNAI1
Column: 41598_2020_Article_70774.nxml--GENE_B
Caption: with mesenchymal markers Vimentin (VIM), SNAI1 (Snail), SNAI2 (Slug), Zeb1, Zeb2 and Twist1 (Table **3**)  PAPP-A shows tendency towards co-occurrence with EMT markersVIMZEB1ZEB2SNAI1TWIST2TWIST1

Paper: PMC7426935
